Paper: PMC13729769
Gene lists read by software from the paper's tables and supplementary files (Rummagene). Names were converted to human gene symbols, whatever the organism studied; row order is not kept.

Column: v1.xml-Table_2-Target
Genes (9): KCND3, GJB2, CATSPERB, TRPM7, CHRNA1, TPCN1, SCN4B, LRRC8D, VDAC3
